Paper: PMC7861529
Source: Rummagene, which extracts columns of genes from supplementary tables. Genes are given as human symbols even where the study used another organism, and not in the table's order.

Column: pgen.1008711.s011.docx-0-gene; pgen.1008711.s004.docx-0-gene; pgen.1008711.s005.docx-0-gene; pgen.1008711.s007.docx-0-gene; pgen.1008711.s002.docx-0-gene; and 5 more
Caption: The resulting association statistics were then used to weight edges of the coevolution graphs (**S10 Table**)  Basic characteristics of coevolution graphs.For each protein the number of analysed sites of a corresponding multiple alignment (#sites), the number of vertices in a coevolution graph (#vertices) and numbers of edges with positive (#positive edges) and negative (#negative edges) weights are shown.(DOCX)  Click here for additional data file
Genes (5): MT-ATP6 MT-CO1 MT-CO2 MT-CYB MT-CO3
